Source: Rummagene, which extracts columns of genes from supplementary tables. Genes are given as human symbols even where the study used another organism, and not in the table's order.

Genes (13): RAC3 AMIGO2 NR3C2 STXBP1 SETBP1 AR PKD2 SNTB1 SHANK2 CBX7 SGK1 ZNF853 RHOBTB2
Column: 00123-2018.nxml--Gene_symbol
Caption: downstream pathway and network analysis; 10 significant common pathways were identified as shown in **table 3**  Significant pathways (false discovery rate (FDR) adjusted p-value <0.05) associated with overlapping genes between differentially expressed genes from meta-analyses and genes that changed over serial bronchial thermoplasty sessionsSTXBP1, SHANK2STXBP1SNTB1NR3C2SHANK2

Paper: PMC6378341
